Paper: PMC5929425
Source: Rummagene, which extracts columns of genes from supplementary tables. Genes are given as human symbols even where the study used another organism, and not in the table's order.

Column: oncotarget-09-19783.nxml--Unnamed_0
Caption: Overall, tumors showed higher median methylation levels compared with normal breast tissues (Table **2**)  Gene-promoter median methylation levels in breast tumor, normal breast, normal lymph-node and blood samples from male breast cancer patientshTERTARWNT1MYCRASSF1ESR1
Genes (5): RASSF1, AR, MYC, WNT1, ESR1
